Paper: PMC13816223
Gene lists read by software from the paper's tables and supplementary files (Rummagene). Names were converted to human gene symbols, whatever the organism studied; row order is not kept.

Column: SYB2-20-e70072-s002.xlsx-Table_S2-senescence-related_genes
Genes (382): AAK1 ABI3 ACLY ACVR1B ADCK5 AGT AKR1B1 AKT1 ALOX15B ANG ANGPT1 ANGPTL4 AR AREG ARPC1B ASF1A ASPH ATF7IP ATM AURKA AXL BAG3 BCL6 BEX3 BHLHE40 BLK BLVRA BMI1 BMP2 BMP6 BRAF BRCA1 BRD7 BTG3 C3 CAV1 CAVIN1 CBX7 CBX8 CCL1 CCL13 CCL16 CCL2 CCL20 CCL24 CCL26 CCL3 CCL3L1 CCL4 CCL5 CCL7 CCL8 CCN1 CCND1 CD55 CD9 CDK1 CDK18 CDK2AP1 CDK4 CDK6 CDKN1A CDKN1B CDKN1C CDKN2A CDKN2AIP CDKN2B CEBPB CENPA CHEK1 CIP2A CKB CPEB1 CSF1 CSF2 CSF2RB CSNK1A1 CST4 CTNNAL1 CTNNB1 CTSB CXCL1 CXCL10 CXCL12 CXCL16 CXCL2 CXCL3 CXCL8 CXCR2 DDB2 DEK DGCR8 DHCR24 DHX9 DKK1 DLX2 DPY30 DUSP16 DUSP3 E2F1 EDN1 EGF EGFR EHF ENDOG EPHA3 EREG ERRFI1 ESM1 ETS1 ETS2 EWSR1 EZH2 FAS FASTK FBXO31 FGF1 FGF2 FGF7 FOS FOXM1 FOXO3 FXR1 G6PD GAPDH GATA4 GDF15 GEM GKN1 GLB1 GMFG GNG11 GRK6 HDAC1 HDAC4 HEPACAM HGF HIVEP1 HJURP HK3 HMGB1 HRAS HSPA5 HSPB2 ICAM1 ICAM3 ID1 ID4 IFNG IGF1 IGFBP1 IGFBP2 IGFBP3 IGFBP4 IGFBP5 IGFBP6 IGFBP7 IL10 IL13 IL15 IL18 IL1A IL1B IL2 IL32 IL6 IL6ST IL7 ING1 ING2 INHA IQGAP2 IRF3 IRF5 IRF7 ITGA2 ITGB4 ITPK1 ITPKA ITPKB ITSN2 JUN KCNJ12 KDM4A KDM5B KITLG KL KSR2 LATS1 LCP1 LEO1 LGALS3 LIMA1 LIMK1 MAD2L1 MAGEA2 MAGOH MAP2K1 MAP2K2 MAP2K3 MAP2K6 MAP2K7 MAP3K6 MAP3K7 MAP4K1 MAPK12 MAPK14 MAPKAPK5 MAST1 MATK MCL1 MCRS1 MDH1 MECP2 MIF MMP1 MMP10 MMP12 MMP13 MMP14 MMP2 MMP3 MMP9 MOB3A MORC3 MVK MXD4 MYC MYLK NADK NANOG NAP1L4 NDRG1 NEK1 NEK4 NEK6 NFE2L2 NINJ1 NOTCH3 NOX4 NR2E1 NRG1 NTN4 NUAK1 OTX2 P3H1 PAK4 PAPPA PATZ1 PBRM1 PCGF2 PDCD10 PDIK1L PDPK1 PDZD2 PEBP1 PECAM1 PEX19 PGF PIAS4 PIGF PIM1 PKM PLA2R1 PLAT PLAU PLAUR PML PMVK PNPT1 POT1 POU5F1 PPM1B PPM1D PRKCD PRKCH PRMT6 PROX1 PRPF19 PSMB5 PSMD14 PTBP1 PTGER2 PTGES PTTG1 RAD21 RAF1 RB1 RBP2 RBX1 RNASEL RPS6KA5 RPS6KA6 RSL1D1 RUNX1 RUVBL2 SCAMP4 SELENOH SELPLG SEMA3F SENP1 SENP2 SENP7 SERPINB4 SERPINE1 SERPINE2 SFN SGK1 SIK1 SIN3B SIRT1 SIRT6 SIX1 SLC13A3 SLC16A7 SMARCA4 SMARCB1 SMG1 SMURF2 SNAI1 SOCS1 SOD1 SORBS2 SOX2 SOX5 SP1 SPIN1 SPOP SPP1 SPX SRC SREBF1 SRSF1 STAT5B STK32C STK40 SUPT5H SYK TACC3 TBX2 TERF2 TERT TFAP4 TFDP1 TGFB1I1 TIMP2 TLR3 TMSB4X TNF TNFRSF10C TNFRSF11B TNFRSF1A TNFRSF1B TNFSF13 TNFSF15 TOP1 TP53 TP63 TPR TRIM28 TRPM8 TUBGCP2 TXN TXNIP TYK2 UBTD1 USP1 VEGFA VEGFC VENTX VGF WNT16 WNT2 WRN WT1 WWP1 XAF1 YAP1 YPEL3 ZFP36 ZMAT3 ZNF148

Column: SYB2-20-e70072-s002.xlsx-Table_S3-gene
Genes (447): ABCB11 ABCD2 ABCD3 ACADSB ACKR1 ACSL4 ACTA2 ADAM32 ADGRE2 ADIPOQ ALOX5AP ANK3 ANKDD1A ANP32B ANXA6 AQP4 ARAP3 ARF5 ARFGEF2 ARG1 ARHGAP5 ARPC1B ARPC3 ARPP19 ARSJ ASB4 ATE1 ATP1B3 ATP5MC2 ATP5PO ATP8A1 ATP8B4 BAALC BANF1 BCL2A1 BLVRB BLZF1 BOD1 BRINP3 C18orf54 C1QA C1QB C1QC C1orf105 C5AR1 CADM2 CAPN6 CAPS2 CC2D2B CCL19 CCL23 CCL5 CCNB3 CCPG1 CCT8 CD163 CD28 CD37 CD48 CD52 CD74 CD81 CD99 CDH13 CDK9 CEBPD CELA2B CFD CGN CHCHD10 CHCHD2 CHIC1 CHL1 CIAO2B CIAPIN1 CLC CLEC10A CLECL1 CLGN CLIC5 CLPTM1L CMKLR2 CMTM2 COL4A6 COL6A6 COMP CORO1A COTL1 CPA3 CPEB3 CPEB4 CPNE4 CRIP1 CRLF1 CRTAM CSF1R CSRP1 CST3 CXCL17 CXCR2 CYBA CYBB CYFIP1 CYGB CYP4F3 DAPL1 DCTN1 DDIT4 DENND1A DNAJC16 DNER DPY19L4 DPYSL2 DPYSL3 DPYSL4 DRAP1 DUSP6 DYRK2 E2F8 ECHS1 EEF1A1 EEF1A2 EFEMP1 EIF3G ELOVL6 EPB41L2 EPCAM EPHA7 EPHX1 ERAP2 ERBB4 ESRP1 ETNPPL EVI2B FAM110C FAM169A FAM76A FAM81B FBLN5 FCER1G FCGR2A FCGR2C FCGR3B FCN1 FGF12 FIS1 FKBP11 FLRT3 FOLR2 FOXA3 FTCDNL1 FUNDC2 FXYD1 FYB1 GAS2 GLRB GNAI2 GNB2 GP5 GPI GPR171 GPR22 GPR34 GPR85 GRIN2A GUK1 GZMA HCN4 HEG1 HIGD2A HJV HLA-DPB1 HLA-DQA1 HOOK1 HOXC10 HSPE1 HTR2B ID1 ID2 IDH2 IER2 IFI6 IFT70A IGFBP3 IGFBP6 IGSF5 IL1R2 ISOC2 ITGAM ITGB2 ITGB8 ITK KALRN KANK1 KCNJ3 KDM4B KIF21A KIRREL3 KLF2 KLHL41 KPNB1 KRTAP17-1 KYNU LAPTM5 LDAF1 LIG4 LILRA6 LIN7A LIN9 LRP2 LRP4 LRRC49 LRRC7 LRRCC1 LST1 LY96 LYVE1 MAL2 MAST1 MCOLN1 MED23 MED25 MEIG1 METTL21A MFN1 MGAM MGAT4C MGMT MGP MICOS13 MIF MIX23 MMP24 MNDA MPEG1 MRPL12 MRPL54 MRPS6 MS4A4A MSRB2 MT-ND6 MT2A MTPN MYC MYDGF MYL6 MYO5B MYSM1 NAIP NAP1L2 NCF2 NCKAP5 NDFIP2 NDUFA3 NDUFAF3 NDUFB11 NDUFV1 NEB NECAP1 NFATC2IP NFKBIA NIPSNAP3B NKAIN1 NKAIN2 NMU NPC2 NPHP1 NR3C2 NRSN1 NRXN1 NSF NT5DC4 NUDT12 NXPE4 OOSP2 OR2F2 OTOGL OTUD6B P2RY13 PARD6B PCDHB9 PCNX4 PDE3A PDIA3 PDK4 PDLIM1 PEX1 PEX13 PGAM1 PGAM5 PID1 PIGT PILRA PIP5K1B PLTP PPARGC1B PPIB PPIL1 PPM1A PRDX4 PRELP PRG4 PRKAA2 PRMT1 PROK2 PROKR2 PSMC3 PSPH PTCD2 PTER PXDNL PYCARD RABAC1 RAC1 RAC2 RAPGEF4 RASD1 RASEF RASIP1 RBM11 RCAN1 RCN3 RELN REST RGCC RGS1 RGS18 RGS2 RILP RINT1 RLN1 RNASE1 RNASE6 RNF128 RNF130 RORB RPA2 RPL36 RPL37 RPL37A RPL6 RPS11 RPS12 RPS14 RPS21 RPS3 RPS9 RRAD RYR2 S100A12 S100A4 S100A8 S100A9 S100P SACK1B SAMD12 SAMSN1 SAR1A SCAND3 SCN2B SELL SERPINA1 SFRP4 SHISA3 SIRPB2 SLA SLC16A7 SLC26A9 SLC27A6 SLC35G3 SLC39A8 SLC3A1 SLC7A11 SLCO4C1 SLN SMAP2 SMARCE1 SMIM17 SNX16 SNX3 SOD1 SOD2 SOSTDC1 SOX9 SPHKAP SPI1 SPOP SPTSSB SRP72 STMN2 STT3B SUCO SUSD4 SYT13 TAS2R13 TBXAS1 TCEAL2 TECRL TGFB1 THSD4 TIMP1 TMEFF2 TMEM171 TMEM63C TNFSF8 TNNC1 TPSB2 TRDN TRIM2 TSC22D1 TSC22D3 TSPAN15 TTN TUBB6 TYROBP UBR3 UFD1 UFL1 UNC45B USP16 VAMP8 VAX2 VIM VNN2 VPS13A VSIG4 VWC2 VWDE VWF WIF1 WWC3 XK YIPF5 YWHAQ ZBTB41 ZDBF2 ZDHHC20 ZFY ZMIZ2 ZNF124 ZNF549 ZNF682 ZNF697 ZNF708 ZNF837 ZNF92 ZYX

Column: SYB2-20-e70072-s002.xlsx-Table_S4-differentially_expressed_senescence-related_genes
Genes (12): ARPC1B CCL5 CXCR2 ID1 IGFBP3 IGFBP6 MAST1 MIF MYC SLC16A7 SOD1 SPOP
